Paper: PMC11305189
Source: Rummagene, which extracts columns of genes from supplementary tables. Genes are given as human symbols even where the study used another organism, and not in the table's order.

Column: mmc1.docx-0-gene_1
Genes (13): FANCC, ATM, ATR, PALB2, ARID1A, BAP1, CHEK2, BRCA2, NBN, RAD51C, BRCA1, MRE11, ATRX

Column: mmc1.docx-0-gene_2
Genes (7): CHEK2, CHEK1, BRCA2, FANCA, NBN, RAD51C, BAP1
